Gene lists read by software from the paper's tables and supplementary files (Rummagene). Names were converted to human gene symbols, whatever the organism studied; row order is not kept.

Genes (5): F2 KRT4 KRT5 KRT9 XK
Column: 41467_2024_47355_MOESM1_ESM.pdf-0-Unnamed_0

Paper: PMC11009240
